Paper: PMC9223627
Gene lists read by software from the paper's tables and supplementary files (Rummagene). Names were converted to human gene symbols, whatever the organism studied; row order is not kept.

Column: ijms-23-06738.nxml--Unnamed_0
Caption: a change in the relative abundance after turpentine administration was noted for 26 proteins (**Table 4**)  Differentially expressed serum proteins in pigs with experimentally-induced non-septic inflammationGene (or Accession Number)CRPLOC106504547LOC100156325HPFGALBPFGBFGGA0A4X1U9T5 (accession)APOA1C8ARBP4SERPINA6VTNAPONITIH1HRGGSNFETUBTFA0SEH3 (accession)ITIH2AMBPPROCA1BG
Genes (20): A1BG, AMBP, APOA1, C8A, CRP, FETUB, FGA, FGB, FGG, GSN, HP, HRG, ITIH1, ITIH2, LBP, PROC, RBP4, SERPINA6, TF, VTN
